Paper: PMC11089771
Source: Rummagene, which extracts columns of genes from supplementary tables. Genes are given as human symbols even where the study used another organism, and not in the table's order.

Column: 12967_2024_5257_MOESM2_ESM.docx-0-Gene_symbol
Genes (9): CLASP2, FASLG, IQGAP1, KIRREL1, KLF15, KLF4, LATS1, SORL1, TLR4
